Paper: PMC5884898
Source: Rummagene, which extracts columns of genes from supplementary tables. Genes are given as human symbols even where the study used another organism, and not in the table's order.

Column: 68_2017_Article_775.nxml--Unnamed_0
Caption: After the ethic committee approval (Kantonale Ethikkommission Zürich, 8090 Zurich, Switzerland, SNCTP000000**3**)  Treatment and outcome group “primary radial nerve palsy”p1p2p3p4p5p6p7p8p9p10p11p12p13p14p15p16p17p18p19p20
Genes (9): CDKN2D, EXOSC1, EXOSC10, EXOSC2, EXOSC6, EXOSC8, EXOSC9, MRPL28, TPPP3
